Paper: PMC6899450 (part 2 of 2)
Source: Rummagene, which extracts columns of genes from supplementary tables. Genes are given as human symbols even where the study used another organism, and not in the table's order.

Column: mmc2.xlsx-Sheet_2-Gene_Name
Genes (83): GPT2, CD69, ESPL1, EGR2, FURIN, FEZ1, CCL20, IRF4, RGS16, MAFF, CHAC1, VDR, STX11, SDC4, TNFRSF18, ANKRD33B, SMS, METTL1, NCS1, NDFIP2, TRAF1, SLC1A5, IRF8, CCL3L1, AGMAT, ICAM1, IL23R, TRIB1, ZBED2, ARHGAP31, NFKBIA, TNF, SLC6A9, VEGFA, C2CD4A, TMEM217, ULBP1, SLC41A2, MTHFD1L, MKX, EPAS1, CCL3, ACTN1, SERPINE2, AK4, LIF, ZFHX2, RELB, SPRY4, SPRED2, NFKB1, IL2RA, BATF3, BCL2A1, SEMA7A, PSAT1, UTS2, NFKB2, TNFRSF9, WARS1, SGK1, SHMT2, MYB, BCAT1, MFSD2A, SPHK1, IER3, BHLHE40, PKM, CLIC4, DUSP4, MYO1B, PMAIP1, CD83, HPDL, DUSP5, HOXB9, TRAF4, CSF1, CCR4, NAMPT, POU2F2, EBI3

Column: mmc4.xlsx-Sheet1-Tissue_repair_list_Linehan_et_al_2018
Caption: See also Figure S4 and Tables S1, S2, and **S3**  Table S3. Tissue-Repair Genes, Related to Figures 4 and 5List of the tissue repair genes used by Linehan et al. (2018). Genes that showed altered expression in this study are marked in blue
Genes (18): CCN2, ANGPT2, CXCL2, CHAT, AREG, CXCL1, CSF1, CCL2, CXCL12, BMP2, BMP7, CXCL10, CCN1, ANGPT1, CSF2, CCL3, ANGPT4, BMP4

Column: mmc4.xlsx-Sheet1-Unnamed_2
Genes (19): DLL3, FLG2, FURIN, EPGN, DLL4, FGF10, DEFB1, FGF7, DISP1, FGF2, EREG, DHH, FGF1, VEGFD, FGF22, DLL1, EGF, FLG, HBEGF

Column: mmc4.xlsx-Sheet1-Unnamed_3
Genes (19): IL1B, HMGB1, IGF1, LEP, MMP13, INHBA, IHH, JAG2, IL6, MMP3, MMP10, HGF, JAG1, HIF1A, IL1A, MMP15, IGF2, INHBB, MMP2

Column: mmc4.xlsx-Sheet1-Unnamed_4
Genes (20): TNF, NRG1, PGF, NRG2, PDGFA, NRG4, PTGES2, NGF, PDGFC, TGFB2, MMP25, TGFA, TGFB1, PDGFB, MMP28, TGFB3, NRG3, VEGFA, SHH, THBS1

Column: mmc4.xlsx-Sheet1-Unnamed_5
Genes (20): WNT5A, WNT2B, WNT5B, WNT3A, VEGFB, WNT2, WNT11, WNT10A, WNT16, WNT8B, WNT3, WNT1, WNT7B, WNT9A, VEGFC, WNT10B, WNT6, WNT4, WNT7A, WNT8A

Column: mmc4.xlsx-Sheet1-Unnamed_8
Genes (10): VEGFA, TNF, HBEGF, CCL3, FURIN, PDGFB, CSF1, PDGFA, MMP25, THBS1

Column: mmc3.xlsx-1594_genes-Unnamed_0
Caption: See also Figure S4 and Tables S1, **S2**  Table S2. Comparison of Gene Expression among Stimulatory Conditions, Related to Figure 4List of the p values, FDRs and fold changes compared to UT of each of the 1,594 genes whose expression was altered in at least one condition. Also contains gene expression values for each of the individual samples analyzed
Genes (1376): STX11, B4GALT5, TFDP2, XYLT1, ANK3, HSPD1, MCM6, DDX1, SLC1A4, FKBP4, KPNA2, TSR1, EBNA1BP2, IFIT2, FABP5, SHMT2, NDFIP2, SPAG1, FGD3, PLCD3, KIT, ATP6V0B, SPINT1, TMSB10, POLR1B, PTS, P2RY10, ZFP36, FASN, NANS, PTCH1, SIAH2, UFM1, NEO1, ALOX5AP, NFKBIA, PLAAT3, HBEGF, CAMK2D, ACACB, CEP68, TTC7B, SLC19A1, MRRF, MPDU1, RDX, MMP25, GIMAP4, CLDN15, ABCF2, GNL2, CRTAP, MCM4, SNRPF, SELENOW, RORC, ID3, SPRED2, MAK16, AGPAT5, CTPS1, AGO4, IL2RA, RHOB, ADAM19, F2R, UBALD2, GAR1, IGFBP3, WHRN, CYTH4, PPIF, SELENOK, HMGCS1, TPRG1, CD84, EIF4A1, GDAP1, SEC23B, STIP1, ENGASE, RUVBL2, PSMD14, PLCL1, ULBP1, DYNC2H1, AQP3, BATF, KCNN4, SRPRB, LDLRAP1, SNRPG, HLA-DRA, SIDT2, CLIC1, IER3, ADSL, SLAMF1, IL17F, SCD, AGAP1, SPSB2, PSMD3, METTL1, GLS2, SRD5A3, DNAJC25-GNG10, SPRY4, STARD4, CLPB, NR4A1, TPX2, PGAP1, ACKR3, TXNDC17, NFKBIZ, ZNF846, TSHZ3, SPHK1, IARS1, LDLR, HLA-DPB1, SLC38A5, TNFAIP8, GALNT6, CD83, MLLT3, STN1, GOT1, POLR3G, LMAN1, TNK2, ADAM22, THBS3, TNFRSF8, INF2, RPL22L1, YPEL1, WDR27, ADM2, CXXC5, CKAP2, JAML, HSPH1, SDF2L1, TRAF5, DHRS1, KLRG1, DUSP4, TRMT6, GIMAP7, TUBA1C, CPEB4, POLD2, NRBP2, CD69, ICOS, NOL10, NUDCD1, TBCD, S1PR5, FCMR, LINGO4, KLRB1, SLC25A23, STMN3, DESI1, ZBTB18, IL26, MTSS1, TUBB4B, SEC13, PIM1, GNAO1, NOP10, P2RY14, LY9, LRFN1, HDAC11, TSC22D3, FES, CCT6A, MOV10, NOP14, RIOK1, RGS14, NTN4, VDAC1, HIC1, DDX10, PSMB3, TMEM107, HELLS, NUDT7, AARS1, MRPL17, ZFP14, UBXN8, NDUFAF4, IRF4, MACROH2A2, GOLGA8A, ACTN1, SNX9, CHAC1, POLG2, CPT1A, MMP24, MIB2, TSPAN9, TIMM9, H3-3B, IL23A, THAP8, RRAS2, ZNF33B, SRP54, SOX12, CPNE2, CHCHD2, CALR, SLC25A22, HELZ2, ANKRD33B, NAA15, VARS1, SATB1, ABLIM1, GFM1, IDI1, FOXP3, TMC6, CHAC2, GNG2, AKAP8L, SLC3A2, ESF1, SYNE2, NOCT, SUB1, DDX60, PRDX4, PSMD8, ATM, LYN, ATXN7L1, PPAT, BEND3, VIPR1, TRMT61A, RBFOX2, TRANK1, TMED9, KBTBD3, FOSB, SAMD3, WDR43, ATP1B3, NOLC1, MPP7, RRBP1, PLCD1, ERMP1, GTF2A2, S1PR1, LONRF1, MAN1B1, HMGB3, PPA1, VASP, SREBF1, ADCY7, NOC2L, SCFD2, MYO1G, PLEKHB1, MZT1, ETF1, DNAJB9, RBKS, ATF3, CLK4, ABHD15, TRAM2, ZNRF1, ANO8, HDAC5, TMEM63A, BTBD2, PTTG1, GHITM, SLC16A1, VNN2, SUV39H2, WARS2, LARP4, MDFIC, PCNX2, PSMC4, RNF145, IL23R, MRPL1, CAND2, EGR2, AHCY, NARS1, TNFSF4, PDGFA, CDC6, LGALS1, ARSB, UTP15, TNFRSF12A, PMAIP1, AMDHD2, MAP3K20, TSC22D1, BCAT1, PIK3IP1, TAGAP, PGK1, PARP15, SNTA1, TIMM17A, ACSS2, CALHM2, LGALS3BP, RNF168, MEAK7, CCR1, FCGBP, MAGEE1, NFAT5, LYPLA1, IFT56, EIF3C, SLC27A3, TPM4, ZNF862, RAB40B, LRRC8B, BMP8B, PSTPIP1, CALU, IKZF4, HSPBP1, SELPLG, RWDD2A, SPATA7, TXNDC16, ABCD2, DDX49, PSMB6, PLCG1, CRTC1, PFDN6, TMEM121, CCL3L1, RGS1, POP1, ATAD3A, SNN, EIF4G1, SOCS2, GNB5, JMJD4, AK2, ARRB2, PSMC2, TRIM66, PLEC, CD82, CNN2, TNFRSF18, RPL7L1, PTGDR, PSMB2, PARP8, MYO1B, ITM2C, SCML4, IFNG, HAPLN3, EML5, SUSD3, ILF2, DPY19L1, DMTN, SMS, HSPA13, PLAGL2, KMT5C, ACSS1, RABGAP1L, SRM, ZNF831, ESPL1, TIMM44, CRTAM, FURIN, SLC35E2B, SNRPE, ISG20, STAT5A, SAP30, IL17RE, FTH1, TNFRSF13C, SENP7, SNX33, AGK, ITK, SPPL2A, SPC24, CBFA2T2, DUSP6, RALGPS2, CAMKK1, CENPM, ST3GAL5, HSBP1L1, RBM28, TUBE1, RCSD1, CSTF2, ODC1, SERPINE2, TAF13, FEZ1, METRNL, NOC4L, ATP1A3, BLM, CTSA, FBXO27, SLC35G2, PSMB5, TSPOAP1, NMT2, CCDC86, NDRG3, STAT4, PRDM1, SLC35F2, RPIA, GNG4, PINK1, GGT7, SEH1L, ERRFI1, TMEM64, DCUN1D5, THRA, SHF, BCCIP, NBPF15, BLK, PRDX3, FLT4, MZF1, ZFP36L2, TUBB2A, TNFRSF9, CYP4F22, RANBP1, BBS2, IDUA, ESYT1, RAN, CLIC4, PSAT1, BNIP1, CHN2, CNR2, RND1, CDK4, NPC2, ADPRH, HSP90AB1, CCT5, TACC3, BLTP1, YARS1, PRSS35, MAPK8IP3, SELENOS, GIMAP8, LMTK3, WARS1, KIF3C, LTB4R, SNX10, CD200R1, SLC25A5, CD70, NDUFAB1, RRP15, PHLDA1, ZCCHC24, ACSL6, TEF, TRIM3, SLC25A19, MBOAT1, C1QBP, SNRPB2, PHB1, PGAP3, XRCC4, EED, CSF1, ACP6, POU6F1, RAB37, TCP11L2, TRAP1, SPRY2, RAB29, ZNF593, SRSF1, DLD, SOD2, HHAT, ACER2, PLEKHG3, PLEKHA7, ATP8A1, PCK2, TNK1, PFDN2, TXK, ESPN, SPON1, CISD1, POFUT1, OSM, FERMT2, SIRPG, MANF, WDR12, RCL1, NAMPT, LMNA, S1PR4, IDH3A, EZH2, CFAP44, UTP4, TP53INP1, SIGIRR, SLC43A2, CARD16, PSMD1, NLRP6, BCL3, CCND3, STON1-GTF2A1L, TMC8, TANK, HPDL, SMARCD3, NFE2L3, SORL1, ASB13, PUS1, IFRD2, MYC, FARSA, UTS2, CERK, GAB3, IL12RB2, ICAM1, ZIK1, ZMYM1, NUAK2, SEMA4C, MAP4K1, KIF3B, OAS1, ABCE1, MRTO4, HOXB9, LGALS3, MTHFD1L, EHD4, CISH, RSL24D1, SSX2IP, CCT2, PFKFB3, MAMLD1, PLA2G6, FARSB, SCRN2, TLCD3A, ZNG1A, PFDN4, ARCN1, NR3C2, TMEM187, CYP27B1, LAIR1, NOC3L, IER5, SIPA1, ACTR3, JUNB, AKAP5, TREML2, TRIP10, REL, CERS6, NR4A3, LIF, DBP, GAB1, TPPP, WDR46, ZCCHC18, SLC35E3, GALNT12, NIP7, P3H3, CAPN12, IL7R, MGST3, POLR1C, CD300A, SNRPA, IRAK2, C2CD4A, TRERF1, PRDX1, LRP11, DOCK10, CCL5, PSMD12, MYBL1, PAICS, WIPI1, CD40LG, PASK, FBXL16, ELOVL6, ASPH, MSC, PLD1, TRAF1, TRIB3, PCMTD2, SLC39A14, BOLA3, GART, CXCR4, CD101, NOD1, DDX21, IL21R, XPO5, PAIP2B, DDIT4, PRKCA, GZMH, ST8SIA4, NELL2, FRAT1, ID2, NPM3, PIM3, SEC24D, PYCARD, FRMD6, CAMTA2, FKBP14, TBC1D5, SGSH, DIP2A, PYHIN1, COA4, ZNF83, MFSD2A, ARSA, ITM2B, ALYREF, ZNF799, SOCS1, ARID5B, POMP, PRMT5, IER5L, NEDD4, SERBP1, CYP2U1, LYRM1, SLCO4A1, RPL26L1, ZNF821, RASA3, CKS2, EIF5AL1, EGR1, IGFBP4, KLHL24, YPEL3, NUDT15, SLC25A32, NQO1, SMTN, SH3BP5, INSIG1, ZC3H6, ABCA2, EVI5, ZKSCAN3, TC2N, AEBP1, SIT1, TK2, CPNE7, TMEM204, NDUFAF1, EIF3CL, GPATCH4, PLAC8, CTNNBIP1, TAF4B, YRDC, DHX58, TNFRSF4, AMOT, SPOCK2, LTA, KGD4, BYSL, DTX4, KCNK5, CAPRIN2, SEC61G, TTC22, EIF4EBP1, HSPA2, LDHA, PLXND1, LAPTM5, SLC29A1, AKR1A1, PARVB, CCDC85C, AUTS2, ZNG1F, SPNS3, PILRB, VCP, ISOC2, MMD, BCL2, TFB2M, NFKBID, RCN1, RDH10, IDS, GRAP, ZNF652, SNAI3, SAMSN1, RAB33A, EIF2B3, PTPN6, PGGHG, TARBP1, ZNF792, PTGER4, LSP1, UCHL3, ARPC5L, WDR36, ZNF276, INO80C, ANXA2, LRRC45, SURF4, RBL2, SNED1, TMEM8B, SLC1A5, TANC2, CROCC, SLC7A5, NLRC3, VLDLR, DCAF13, TPI1, NDUFV2, FDXR, ENG, GPC1, MKX, BOLA2B, SESN3, EPRS1, HPRT1, CACNB3, ARAP3, SNX30, DNAJC3, NIFK, ARMC6, SLC4A10, ANGPTL6, LMNB1, CDYL2, GNG7, THOC6, ETV3, POLR2K, MICAL2, SUSD1, SLC41A2, SLC6A9, NSMF, CDKN1A, TUBA1B, ELAPOR1, IRS2, CCT4, QTRT1, ATF4, XAF1, CCDC59, ARHGAP32, ZMYM3, ZNF692, NABP1, RIMBP3, ARF4, MX1, TMEM71, ASB2, SF3B5, SBNO2, ZC3H12B, MFGE8, MTHFD1, NRIP3, NLN, FAM8A1, CLU, ADRB2, POLR1F, PPP2R2B, SOCS3, ATG9B, SYNE1, TMIGD2, THBS1, FLOT1, TMEM143, RASGEF1A, CCND2, DPYSL2, IKBIP, MRPL13, ATP2A2, GINS3, HERPUD1, BAK1, HMOX1, ZNF554, CCDC6, KLF10, SDC4, BACH2, FOXP4, TOMM34, MRPS23, PTPN7, FAM117A, SGSM2, SLC17A9, RBMS2, TAP1, CA11, SLC25A45, SLC66A3, CRIM1, GNPNAT1, DDB2, BATF3, AMIGO1, CEBPG, SELENOI, RRP9, SLC27A1, CRELD2, SFXN3, TTC27, PKM, CEBPB, CD226, RNASEL, ANAPC10, PNPT1, GCHFR, UCK2, SLC19A2, YBX1, TAGLN, SLC9A9, CCL4, NR4A2, MVB12B, POLI, GPR155, GOLGA8B, PTMS, MAGOHB, ENPP5, CD27, DCTPP1, CDC25B, CAMK2G, FASLG, LTK, RALGPS1, TP53INP2, TICAM1, KIAA0513, EIF5A, BZW1, CHPF, PES1, FNDC3B, DHX33, BOP1, DAB2IP, NCS1, EPHB6, EXOSC4, EGR3, PSPH, ZNHIT6, GZMB, MAPK6, VEGFA, CCL4L2, ZNF449, YBX3, ARHGAP12, TJP3, RTN4R, TIMM10, PDCD1, NFIL3, GTF2F2, IFI6, TRIM6-TRIM34, SAMD12, GLA, SNRPD1, SLC27A2, LSS, LRRC37B, TTC16, RBBP8, NAA20, NUP58, TENT5A, SLAMF6, ZNF528, SEC24A, CDK6, ANO9, B4GALT2, DPH2, B3GALT2, HACD4, EIF2S2, SLC25A33, ZNF226, EIF3J, CACNA2D2, ZC3HAV1L, UBE2S, CYBA, CCL3, NLGN2, PCYOX1, ABCA7, USP12, NTNG2, BICDL1, TFRC, NFKB2, KCNQ5, RNF166, NDRG2, SLC2A3, TRIB2, PIGW, OBSCN, PGAM4, TNFSF13B, RPP40, TRIB1, TLE1, NPM1, PUS7, TRIM52, EIF2S1, SYNM, MAPK13, ATP6V1C2, SLAMF7, HYOU1, OTUD6B, RAPH1, SEMA7A, DYRK2, DENND11, SRFBP1, LAX1, CTDSP2, LRRC59, MIX23, PAK1IP1, ACVR1B, CDHR1, MAP3K8, ATP10A, CKS1B, TCTN1, HUWE1, RAP1B, PFAS, MEGF6, PRX, TCF7, DNAJA1, SEC61B, REEP6, CHST12, LAG3, DYRK1B, EPAS1, CTSO, UPP1, PLEK, CLSTN3, TBX21, XBP1, HSP90AA1, ANXA1, FCGRT, PSMC3, MAFF, NOP16, LRP8, NCAPH, NHP2, KLF2, EEIG1, TAF1B, HSF5, CENPN, BZW2, NUP35, H6PD, COL5A1, ABTB2, OSBPL7, PHGDH, GADD45A, EVL, CD244, ARHGAP31, KLF12, ELOC, BCL2A1, AK4, LZTS2, GBP5, SYTL3, DPYD, GNA15, STARD5, ZFHX2, RIMBP3B, IRF8, NEFH, JUN, PGAM1, TPM1, EIF1, NSG1, FBXO6, TPCN1, CRAT, SCML2, MPPE1, POLR1G, CLEC2B, FAM89A, ARHGEF2, KBTBD8, DUSP1, TMEM229B, PMVK, CTLA4, HPCAL4, WDFY2, MCUB, DNAJB5, VDR, PRMT2, ZC3H12A, RBPJ, GFPT1, PRR5-ARHGAP8, CDKN2B, PHF5A, FBLN5, COL6A2, NR1D1, CREB3L4, TXNRD1, RHPN1, CCL20, CD274, PARP10, MAPK11, KIFC2, SLC7A1, ARID3A, IL22, HK2, RELB, PLAUR, SLC25A53, TMEM65, GOLT1B, TWSG1, CD52, ANKAR, C3AR1, STARD9, GM2A, CTSH, MRPL24, GDPD5, PRAG1, HNRNPAB, BRIX1, CYP51A1, FRMD4B, TENT5C, RASSF7, TXN, EBI3, IL6ST, TRAF4, APOBR, TBC1D10C, GK, TRAF3IP2, NME1-NME2, PLAAT4, MRPL15, CCT3, PARP4, CTPS2, KCTD15, NINJ1, PUM3, IL15RA, SLC16A6, BTG3, CXCR3, ANKRD13D, CD80, NAPSA, FBXO32, MTHFD2, SGPP2, GPT2, CCM2, POLR2H, ENO1, CARS1, MRPL3, SYP, BTLA, CCT7, SLC16A3, ZBED2, SLF1, MPP1, TARS1, DUSP5, CCR4, UBA7, DHRS12, GGCT, SLA2, ATG16L2, CLIP2, BCL9L, GSDMB, ECE2, LONP1, SGK1, MAP3K12, DDX60L, YPEL2, ETV5, RAD54B, LAYN, ADA2, AGMAT, SESN1, UTRN, NUS1, VAV1, SBK1, VAMP1, POU2F2, NFE2L1, UBE2N, SEMA4B, TIMM8A, NDUFAF2, HIVEP3, GZMK, TLE2, ZBTB32, MAFG, CELSR2, EXOSC5, NPTXR, NFKB1, IQSEC2, ZFYVE9, CREM, IFI44L, CDC14B, IL16, PIM2, SMAD3, ZNF446, RBM8A, SESN2, UBXN11, ABTB3, RBPMS, LLGL2, CARF, PPIL1, WDR86, PNO1, ATP5MC1, GBE1, SPTY2D1, SFXN1, PDK1, IRAG2, PDIA6, ECHDC2, RBM43, TOMM40, CYCS, UTP11, KLHL8, IFFO1, NKD1, AHNAK, EPHA1, ACOT7, ACBD4, BCAS3, DRC9, LPCAT4, CCL4L1, CCDC136, GAS7, CXCL16, TBXAS1, PARVG, LTBP3, RPF2, GTPBP4, OSTC, LYRM4, MAP2K6, CCDC124, TIFA, CYTIP, USP13, BTG2, CTH, TAMALIN, SORBS3, TMEM217, SEMA4A, CLIC5, CD55, GPN3, ELL2, INPP4A, B3GNT8, GPR160, HS6ST1, CARHSP1, ORAI3, TNFRSF1B, TNF, ARHGAP9, SHISAL2A, POLR3D, HSPA5, PSMD11, WDR3, QTGAL, FAM117B, MYB, CD5, FICD, DNAJB11, GCH1, EPHA4, IFT140, GTF3C6, MDGA1, B4GALT4, YWHAE, PATL2, ANKRD13B, AGRN, ZDHHC23, ACO2, TTC12, ETFA, STK38, TSEN15, RGS16, GIMAP6, PTPN22, TMEM208, RASGRP2, SLC31A1, FAM167A, HOMER1, HAX1, ZMAT1, ZBTB4, ABTB1, CNNM3, PECAM1, SALL2, TMEM170B, JAKMIP1, B3GALT4, PLEKHF1, AKAP7, GADD45B, MANBA, SINHCAF, MYO1F, BCL2L1, BHLHE40, PHF7, HASPIN, CPD, GLRX2, GRPEL1, PDGFB, MXD4
